Paper: PMC7483772
Gene lists read by software from the paper's tables and supplementary files (Rummagene). Names were converted to human gene symbols, whatever the organism studied; row order is not kept.

Column: v1.xml-Table_3-Unnamed_3
Genes (14): ALOX12, CITED2, CNIH2, CREB3L3, ITPR3, NFIC, PGAP3, PNMT, RAB1B, SPATA31C1, TAS2R20, TAS2R50, TOX4, UQCC2
